Paper: PMC12869230 (part 4 of 4)
Gene lists read by software from the paper's tables and supplementary files (Rummagene). Names were converted to human gene symbols, whatever the organism studied; row order is not kept.

Column: mmc3.xlsx-Down_regulated-Name
Genes (1813): CCR1, ACTRT3, PPID, KLHL30, NDUFA9, IFITM10, AOC3, ATP10B, IFNE, N4BP2, SLC27A6, GZF1, NBR1, TAS2R14, PLK3, TRIB3, GPR35, HRH1, NPIPA1, PNPLA8, TBC1D3L, NDUFAF6, TOX2, IFIT2, CLASP2, MYLK4, PIWIL4, FLRT3, NCKAP5, C5AR1, DUSP10, BMPR1B, LSMEM1, CLDN23, SOCS3, TRPS1, FBXO36, ATF4, SPRY3, NLRC4, JHY, HDAC4, ATR, IARS1, SH2D3A, HECA, GAREM1, ZNF345, RPRM, PRDM6, IFIT3, STON2, PHACTR1, ELOVL5, TEX19, ZBTB33, ALPK3, UPB1, GPRC5C, MUC20, BLTP3A, PTPRH, SEMA3A, FLG, SLC6A9, BHMT, RAB11FIP2, VSTM4, RGS4, ISCU, IQSEC2, SAMD11, SACM1L, RIOK3, BEX2, SGK2, MMP16, ACVR1, CALHM2, DGKI, PELI2, EFNA5, SLC16A7, DOCK3, WDR43, CCPG1, SOX8, ZNF618, CDH17, DRD4, HSPE1, PARP14, SRRM4, TIAM2, HINT3, PKP3, DZANK1, RCHY1, RGPD8, GRIN2A, CABLES1, ARHGAP45, SIAH1, RAB27B, CLYBL, MYLIP, PPM1K, FEM1A, POU2F2, WDR48, ZNF81, RAP2B, PDGFD, SMAD1, FNIP2, TBC1D30, TUT7, KDM7A, PSMD12, DYNLT4, TCP1, SOCS4, CD58, RASGRF2, PKD1, CLIP1, ANGPTL2, CHSY3, TMEM220, BMPR1A, NUDT4B, FIGN, PNPLA7, SMURF1, CASP8, SPATA13, XDH, CEBPB, USP15, WDR81, IL6ST, CDC40, ARHGEF12, CREBRF, MBP, DNAJC24, RASSF6, KRABD2, ATP9A, TCP11L2, CCDC88C, CDC42EP4, GUCY1A2, ODR4, MAT2A, HSPA6, CLEC19A, E2F3, UTY, KPNA3, ABCC3, SQSTM1, PAQR6, PLAA, SMIM14, PDP1, CYP2A6, NUB1, FRAT1, IL17RB, RBM44, PXK, RAB33A, NEIL2, NPAS3, SLC26A11, CYP27A1, MST1, GPCPD1, LRPPRC, DNAJC6, EPAS1, PLCL1, AGT, TRIM33, ELAVL2, GALNT9, RNF14, MOSMO, RFXAP, USPL1, ZCCHC2, PDPK1, ZNF227, PLS1, IL1R1, NAALAD2, PDE1A, ELMO3, TPD52L1, WDFY2, SMAD7, AFP, BRPF1, ADAMTS15, ATP2B1, GPD2, ETF1, SETBP1, MIPOL1, SLC37A2, ZNF37A, GPR75, ZNF326, SEL1L3, BBS5, ENGASE, STN1, MTRR, THSD7A, MAFG, RBM27, PWWP2B, LIG4, PRRX1, POLR1F, DHX29, CA3, NUDT9, FGF13, ARHGEF3, FBXO30, ABCG2, HSPD1, GARS1, NKAIN2, ZNF365, USP24, GP1BA, ZNF469, ARRDC3, SMAD9, MAML3, PPP4R3B, NOVA1, PPM1L, KDM6A, ZMPSTE24, PRMT3, PTHLH, MYO3B, ANKRD50, LRRC37A3, TCEA1, GPATCH2, AZGP1, NAPEPLD, TAS2R5, NCKAP5L, TMEM117, CCDC57, PABPC1L, MAP3K5, ABCC6, CIPC, KRT81, ZFAND1, C18orf32, SLC18B1, AKR1B1, HSPA13, BEST1, MARVELD2, TARBP1, ZMYM5, TRMT13, SHC3, DACH1, APIP, MAPK13, PCDH7, RANBP2, EVPL, NR3C2, OTUD6B, KPNA7, VWA8, ERFE, TYW5, ERC2, ABCC2, ZNF260, IRF1, RASGEF1B, FSBP, SLC38A1, PLAU, MAF, SNX13, EEF1E1, NOPCHAP1, CCNP, ZCCHC18, ZDHHC23, SLC7A7, PPM1B, PPIL6, TAOK3, HSPBAP1, PCDHB12, PTER, PGAP1, ZDHHC17, MGAT4A, SYTL5, PKD1L2, EMILIN2, ZNF510, DSC1, ARIH1, PCDH1, DNAJC3, BCL6, APCDD1L, IDH3A, SEMA6D, TMOD2, TMEM140, SLC51A, TMEM268, RFFL, MYO3A, DDX51, TUBB3, CAB39L, ZDHHC11, PRNP, SERPINC1, FUT1, DAB1, ELAVL3, ASAH1, PPARGC1B, ACOXL, TRPM7, B3GALT5, CENPS-CORT, TMPRSS9, AP5Z1, FPGT, ZNF572, ZNF233, SCNN1A, RAPGEF4, DFFB, ZNF791, DENND5B, PSPC1, ERCC6L2, MILR1, LRP4, SLC12A7, KIF21B, QKI, ILKAP, PLSCR1, GPT, HNF4G, ELK3, PLA2G4C, PRR22, ADAM17, AFF3, SEPTIN4, SPSB1, FRRS1, SIRPB1, HHIPL2, ZNF518A, TRIM67, ZNF25, RABGGTB, CENATAC, GALNT5, LAX1, TRNT1, MAPKAPK5, TNKS2, GABBR1, HSPA4L, CDYL2, LYG1, TLR4, RNF212, ATF7IP, LRP12, LEPROTL1, TTLL11, LMOD1, MOB4, CYP27C1, FBN2, TOGARAM1, AKR1C3, POLR3B, AP1AR, NUDT4, CLK4, ZNF774, EVI2B, GTPBP2, SIPA1L2, NLRC5, MRNIP, SNX18, NEK10, TBC1D15, CMKLR2, NDRG4, ABHD12B, PDE4D, HIVEP1, SYBU, ANKRD28, ACTC1, CNPY2, GRPEL2, MRPS25, RPS6KB1, KCTD15, RPRD1A, MINAR1, AKR1B10, BIVM, FBXW10, TTYH1, MYO7A, TYW2, SPHK1, SERPINE3, TMEM37, GHITM, IL13RA2, KCNT2, PTPN4, MOSPD1, KMT2D, SLC30A1, ABHD4, SHOC2, PDGFA, ELFN2, PPP2CA, MXD1, TRIM38, TIA1, DYRK1A, L3MBTL1, CDC42SE2, FAM135A, C17orf67, MAPRE3, FRAT2, MMP15, ASNS, SH3BGRL2, ZFPM2, ATP5MG, KLRD1, ACVR2B, TRAPPC13, SMCHD1, JRK, FIBIN, LTO1, OSGIN2, HBP1, CREBL2, MICU3, SLC45A2, BCLAF1, RRM2B, NINJ1, PROM2, SESN2, PHIP, EFR3B, HKDC1, UBL3, JAG1, PMAIP1, MRPL46, USP16, CWC22, MTMR9, PDK4, WASL, MSANTD4, TSHZ1, STX3, PSAT1, RGS2, ATG5, IGFN1, CAB39, SLC68A1, BCAT1, REPS2, SEPHS2, PCDHB2, BBS12, NSMAF, PHLPP2, ARL5A, ATAD3B, ZFYVE28, SSUH2, B3GAT3, ANGPT4, CRYM, TDO2, GCNT3, ARHGEF2, C15orf40, EPHB2, IL33, SLC16A4, DENND1B, CCN3, IFT88, CRB3, THAP2, DDR2, KLHL42, ADGRL2, RNPC3, LTB4R, ID3, FAM186B, NEK9, KCNG1, CYLD, P2RY1, GDF15, ACSL5, HNMT, SMIM43, CAVIN4, TRIB2, C10orf90, WNT9A, TRAF1, PPP4R3A, UBR2, FAM227A, MEX3C, EEIG1, MC1R, RUFY3, UBE2F, TFEC, TAP2, ITSN2, DHFR2, TACC2, CNTN4, NR0B1, TRIM45, LIPH, CSGALNACT2, TRIM47, CRAMP1, NID2, PPP1R15A, SSX2IP, ALPK1, CCDC78, WDR35, PCMTD1, KCNA7, RBM39, REV1, BACH1, CMTM8, GSE1, DNAI4, CHRNA10, PAPOLA, FREY1, WWP1, CASP4, TRIM52, ATE1, SMG1, AGAP4, ST8SIA1, KPNA5, TRPA1, COL8A2, NARS1, DNAJC2, DRC8, CILK1, SRSF1, SYNE3, NHSL1, MAP4K5, EIF4A1, WDR26, ANGPTL7, RGS16, ICE1, TPRG1, DHX36, WDR19, TOP1, RIDA, NCDN, LILRA6, ST3GAL1, SYCP2L, CTXND1, BORCS7, RPGR, FOXC1, CEP126, C4A, PER3, NOP58, TCEANC, ROBO4, HIVEP3, ATPSCKMT, STX16, WSCD1, MAP3K8, TNXB, PIERCE2, RGS17, TINCR, FAM194C, ITGB3, KRT86, KBTBD8, C3orf62, ZBTB10, ABCA1, POLR3G, SPOCD1, SERPINB8, ZNF467, CFAP44, SCT, OVGP1, MECOM, JMJD1C, B3GLCT, TAF7L, CYP2U1, AGAP5, HES1, BMF, FBXO25, C1S, CCNT2, FGF2, BCL2L11, TMEM119, ANKRD29, B4GALNT3, ZNF780A, ABCC9, TMEM41B, LTBP1, ATP1B1, CHD1, CARS1, PPP1R13B, PCDH9, SLU7, MAP3K2, CHUK, CARD14, NOTCH1, PLEKHG1, SCG2, ZNF697, BLTP3B, TIPE3, UBB, INPP5K, ITGAX, SERPINF2, MEF2A, NAA25, ELAC1, FMO5, TMEM252, IFI16, TSEN15, MFRP, GSAP, GPLD1, GPRIN3, ETFRF1, MIER3, PEBP4, BNIP2, JMY, TUBB1, HAPSTR1, SLC4A2, SLC38A6, BCLAF3, NCOA2, PSPH, DOK6, NDUFAF5, BTC, SLC43A1, GRB10, AMY2B, DPP10, L3MBTL4, DDI2, ARMC9, RGS5, BHMT2, TACR2, MMP14, ADGRG1, ZFTA, YIPF4, CCDC91, NEBL, HSP90AA1, CHD7, MTREX, PSD3, TTC39A, PARM1, ERICH2, PCDH12, TMTC1, BBOX1, PREX1, ITIH5, GUCA1B, GIPR, HSPH1, TNFSF4, SPMIP1, NPC1L1, OPRK1, SHLD1, MYOM3, ZNRF2, CP, RPP14, ARRDC4, ATAD1, IBTK, VCPKMT, PITPNM2, SMARCE1, SERHL2, GCNT1, COA8, ANKRD44, LCNL1, TEF, WHRN, GORAB, PJVK, TATDN1, CDC14B, CHRNA5, RTP4, RNF112, ZBTB1, OSBPL6, LGALS9, PSMD14, TYRO3, CERT1, PAXBP1, MED13L, CBR4, WDR36, C9, COPS2, FRMD3, EFR3A, COLEC12, BSN, GCFC2, SLC9A9, MTURN, RAI1, ENOX2, GABRE, PIP4P2, CMTM6, CHAC1, TMEM86A, TPPP, YAF2, GLRX2, HIPK2, PIK3R1, SERPINA5, KLF10, ABCC1, PTPDC1, PLCXD2, GADD45G, NCOA1, POLR3F, GDPD1, MATR3, DUSP4, HMCN1, MFAP4, NIBAN1, AGTPBP1, RAB18, AP4S1, SERINC1, ENTPD1, NRP2, EYA4, BLOC1S6, SYNM, TMEM38B, SORL1, PDE8B, MRPS10, OSTM1, ME2, IRF2BP2, DBP, GFI1, ZBED11, TDP2, SCN1B, GPX8, ASAH2B, RASD2, ME1, ZNF852, VEGFA, IKZF5, CHST11, IL13RA1, ZRANB2, TBCEL, SHOC1, PIP4K2A, TRAPPC8, IQCH, NECAB1, ETV4, ZNF280C, SLCO1A2, PLPP2, PBX1, DDIT3, HAPLN2, CD74, FAM217B, MTMR6, WARS1, USP2, TENT4A, MSC, LONRF3, TMED6, TULP4, PDZRN3, COL9A2, UFM1, SLC41A2, RTL9, FAR2, CBLB, PCK2, GKAP1, KAT6A, ZNF483, ZC3H8, FBXO33, KCNQ3, XKR4, CYP2R1, CCDC136, ALDH2, BEND7, NXPE3, PRELID3B, MID1IP1, HSPA1B, ECM2, LY96, DNAJB1, CLK1, DDIT4, BBX, SERPINB4, KPNA1, ZBTB43, ARC, SNAP91, PGGT1B, PTGER2, KLF4, ZNF281, SETD2, XIRP1, CRACDL, APOL1, BAG3, HIGD1A, DYNC1I1, TMEM40, PSMC6, HYDIN, GNAL, RELL1, FERMT3, PCDHAC2, PIK3R3, SNAI1, GPR135, FOXO3B, SALL1, RPP40, CYP46A1, NDUFC2, CHST3, COG3, RBM47, DNAJA4, CASD1, GOLGA8B, HPD, INPP4A, PHEX, LRRK2, CUL5, ADM2, ATOSA, HSPA8, ZNF550, DOCK8, KLHL24, ANO5, ZNF419, MPP7, ZBTB44, TNIP3, JADE3, FBXW11, MYOZ2, DDX21, FOXO1, DMPK, AMN, KIAA0232, CD300H, AQP1, RNF44, UBLCP1, KCTD3, FSD1L, HIPK3, TYR, PNRC1, PLA2G4A, STXBP5, HIRA, ADAT2, PTPRK, NAMPT, NSUN6, FEM1B, GPD1, UNC5B, TFEB, OR51E2, SORBS1, C1orf54, APBB1IP, FGF22, ACER3, C20orf204, TTC14, ZBTB46, CCDC30, ABTB2, DNTTIP2, FAM76B, RPS6KA3, NYAP1, ETNK1, MICOS10, INO80, ADCYAP1, DAGLA, ETV5, CXCL14, FOXK1, PEX5L, SPTBN2, C4B, TXLNG, H3C6, KCNK7, DCUN1D4, MAP7, RRH, SRP19, SRSF8, UBC, GCLC, SPX, STEAP3, NEK3, ZC3H12A, HRNR, KANSL1L, SAP30L, B3GNT3, MSX1, ZNF121, SCX, PAG1, TMEM267, ATP6V1C1, PNMA3, NBPF11, SESTD1, MED13, MAP1LC3B, RANBP6, IDI2, AGPS, BDKRB1, PCNX1, CNOT6L, COL27A1, TMEM269, MFAP3L, DOK7, GPD1L, GPRASP1, SPIN3, DNAH1, ADO, VPS50, PIM1, DMXL1, PROS1, TMCC3, NAA16, KRR1, VPS36, CACYBP, TIMM23B, IQGAP2, UPF3B, CKM, TDRD3, TRDMT1, ACSS3, LMO3, ERCC8, MYSM1, UCN, CCNL1, TTC6, EPYC, SLC46A3, TRPM3, SERPINF1, MCOLN2, TMEM33, DDX3X, SDR39U1, THEM4, RANBP17, KCNG2, RORC, FGD4, FBXL20, PMEPA1, ZNF566, ATP8A1, CASP1, ZDHHC14, APOL6, EDNRA, USP45, PGBD4, PDE8A, PPFIBP1, TAS2R31, TMX3, ESRRA, MLLT11, SLC22A3, ERO1B, NPEPL1, TRIM2, HSPA1A, RNASEH2B, NALF2, ZNG1F, MAP1LC3B2, LRRC8B, DBT, PCDHGC3, TBC1D8, ANKRD30B, MYNN, BFSP1, CLCN4, CLCN3, USP38, TBK1, MAPK9, SLC25A12, SEPSECS, PNO1, RASSF8, FBXO32, FBLN2, SAXO4, PYROXD1, IDH1, COP1, NPIPA9, ZNF770, ZSCAN23, NAA50, CACNA1D, KCNJ14, TRIM73, ABCC5, IL6R, CLDN4, TMEM232, FOXQ1, LARP4, SCYL2, ZBTB20, PAK6, FAP, RPS6KA2, AGAP6, EPC2, SOCS6, KCNQ5, TTLL7, CDNF, TTLL6, CLU, HSPA4, SIK1, C16orf95, COL1A1, LGALS2, UHRF2, MKRN3, TMEM225B, AHSA1, TFDP2, SPRY4, GBP2, UST, PANK2, UBE3A, GULP1, PRKCB, REST, SLC9B2, ARSI, UBE2H, FOXP1, XIAP, DICER1, RUNX2, MAP9, S1PR1, DCAF4L1, SS18L1, DRGX, HSPA9, OPA1, DCAF17, NTN5, PKIB, PTCHD4, PCBD2, USP54, MSTN, ALKBH8, ZZZ3, APOOL, B3GALT1, COQ10B, FLACC1, RICTOR, ALX4, FAAH, SPSB2, PHLDA1, ANKRD10, B3GNT7, SRXN1, ZSCAN31, CNTNAP3, FBXL17, SERPINH1, KBTBD11, TPCN1, STRN3, PLEKHA7, MBNL3, CD82, ASIP, SRGAP1, ANKRD11, SPR, JUNB, RNF6, RAB3IP, MCM9, VSTM2L, SELENBP1, PIGR, KIF2A, IFRD1, ATP1A2, HIKESHI, SERINC5, FCHO1, LAMB4, CCDC116, KCNS3, TMT1A, AFF2, COL21A1, ZNF10, KYNU, ERGIC2, HECW2, ANKRD42, FBXW10B, ELK4, XYLT1, MAL2, FAM241A, RADX, ESRP1, LPIN1, TIGAR, SLC33A1, FDX1, RPS6KA5, BTD, NCOA7, MAGI1, TRIM54, DIP2B, CNR1, BRINP1, PPM1H, NEO1, HLF, SLFN5, GTF3C3, MAP3K14, PDE7B, DCAF13, NMRK2, CA13, ARK2N, SCUBE2, ECHDC1, ERN1, EFCAB7, SNTB1, TRIM16, CEACAM19, TAF4B, P2RX6, ZNF644, MYCBP2, ATF6, RAB17, ZNF678, DIRAS1, CSF1, ANK2, ADAMTS13, LTB4R2, UBP1, RRP15, DCDC2C, H2BC26, MARS1, HMOX1, EGR2, CEP120, UGGT2, ZNF267, XPOT, CCDC126, GLI1, PLEKHF1, NCKAP1, NACC2, CBX7, TMC7, EPM2A, FBLL1, ALDH3A2, ICA1L, MTMR3, MEF2C, SLC6A6, ZNF175, DYNLT2, MTHFD2, PLIN4, MTSS1, KPNA4, MYH15, CETP, CYP1A1, GCM1, PPARG, USHBP1, KIF21A, TGS1, ZDHHC21, GABRR2, ACAP2, TANK, SUGT1, JAK2, PAPPA2, AP5M1, GREB1, TXNRD1, SRR, SLC6A15, CHORDC1, PRKCE, ARL17B, AEBP2, PLEKHM3, SETD9, ARMCX5, MYOM2, CLDN12, PLD1, B3GNT5, CCT6A, SERPINE2, NPIPB6, TICAM2, CTDP1, NDUFAF4, KLHL2, CPNE7, KCNJ11, CEP20, CFAP69, TDRP, KLHDC7B, AARS1, ATP11A, TMEM192, SLC35F2, GPAT3, C2CD2, CRYBG1, RGS3, AOC2, ENAM, TBC1D32, SLC39A10, NFE2L2, GCNT2, TRIM17, DMGDH, HECTD2, FUT2, INHBE, HERC5, NDUFB8, HPN, CA12, DENND1C, PIR, UVSSA, NAPB, ANXA10, POU2F1, SHLD3, ABHD3, VWA5A, ADCY1, C20orf202, INHBA, SMTNL1, ABCB5, ID2, KLHL13, MARK1, CEBPG, BLOC1S2, RIMS2, AUH, RARA, ANK3, ETV1, ABCF2, CNTN3, LRP1B, CAPN7, MAN1A1, ZNF234, PMS2, NXT2, FRMD4B, NFIL3, ABHD13, ZFAND2A, SKIL, MIA2, R3HCC1L, DCUN1D2, PTPRG, ADGRA3, NHLH1, ZNF484, TXNDC12, ANKLE1, ZMAT1, STEAP2, ABCC4, DCLK2, SPATA46, ATAD2B, KRT38, PDIK1L, ANGEL2, KANSL1, SLITRK4, N4BP2L2, HELB, IL3RA, SLC7A11, ANKH, ARHGAP26, RXRA, RAB31, UBE2U, SCTR, BAZ1B, MOCOS, PYGB, P2RY2, SLC7A8, RBM18, ENDOD1, CD200R1, TLK2, NPIPA7, AHI1, IL23A, ABLIM2, MKNK2, GRHL1, CARF, FAM13A, TSEN2, KLF9, LUZP2, QRICH2, CMTR2, RAB39B, CARD6, CDYL, DIO2, CYP1B1, LPAR2, EPHX1, TNKS, YPEL2, PLEKHA3, B3GALNT2, EMB, RASSF9, UBE2W, ETFBKMT, PPARGC1A, STK32A, STX1A, SPIRE1, NQO1, RGPD3, NLGN3, SLC9A3, TRAPPC10, HMX3, MID2, SMAD6, PTPRE, ARID4B, DAPK2, MFHAS1, H2AC6, INTS6, UBQLN1, LRIG3, PRPF39, RNF128, SLC22A15, MUC4, DNAH10, ZNF124, SPOPL, TM4SF18, PYGM, NBPF12, TYMP, CACNA1G, PER2, C9orf72, DDX6, INTS6L, PDE2A, PIKFYVE, USP12, ZNF8, SLC27A4, RAB3IL1, ACP6, CLN8, XPO4, PTP4A2, LAMB3, PFKFB2, USH2A, DUSP12, NBEA, CAPRIN2, RHOT1, TSNAX, PKDCC, ARL14EP, SDAD1, SETDB2, SPRED3, SLC9C1, SFXN5, ACTN2, REV3L, SLC35F6, RND3, CGNL1, LRRC4, CXCL3, SPP1, TMEM70, TTBK2, SRFBP1, DNAJB14, ZHX1, AZIN1, SHROOM2, SENP6, BCL9L, RNF217, CNKSR3, SLC13A3, ST6GAL1, PIK3C3, ADGRL1, TLK1, LURAP1L, DGKE, SLC25A27, ZNF334, RB1CC1, ZFP37, IDE, CYP4V2, AR, CHMP1B, CCNJ, BICRA, TXNIP, YARS1, FTL, TUBE1, ZNF473, POLK, CHCHD10, CAMSAP2, TYRP1, ZNF780B, GOLGA6L9, NUPR1, RBM14-RBM4, UPP1, EXOSC5, CAMK2A, ZNF654, LAMB1, ATP8B4, CHM, PLAC8L1, DDO, CNST, ST6GALNAC3, PLA2G12A, MBNL2, ATF3, TBL1XR1, GUCY2F, GALNT15, ASPNAT, SOHLH2, SUPV3L1, LSAMP, TBX3, CDC14A, HRK, ZNF674, CSRNP1, TYW3, VTN, C21orf91, SBSPON, ELAPOR1, MARCHF7, ASPDH, OSGIN1, ARHGAP24, ZMIZ1, RNF152, NPIPB13, CPEB1, AQP11, HCN2, RSBN1L, CTH, RXFP4, FGF18, LUC7L3, ZBTB34, AP4E1, ANKRD6, STK38L, SEMA4A, CDKL1, ZFAND4, PDE4B, PLCB1, PLXNC1, TIGD1, IL20RB, PSMA1, WRN, CLMP, SMPDL3A, STEAP1, TSPAN1, TSTD2, MYH3, BCOR, VPS13C, FAM13B, PPTC7, BEST3, STRIP2, BEND6, IRAK4, SLC19A2, ATG4A, ATOH8, SLC47A2, SYT14, YY2, VTI1A, CLGN, CXCL8, ANAPC10, CIITA, SKP1, USP47, CDHR5, TENT5A, GTPBP10, RCBTB1, TRMT11, NR1D2, DNAJA1, REM2, KIZ, AKAP6, NR3C1, EFCAB13, DOCK4, CHMP4C, ARAP2, GGPS1, ID4, SLC4A7, WAPL, SBSN, GNG5, PTBP2, ZC3H12C, CTRB1, KLHL5, ZNF778, P2RY6, FBXO9, SRGAP3, DNAJB9, ATP6V0D2, ARHGAP27, KLHL4, ASF1A, NRP1, SBNO2, PNPLA1, TAPT1, FSCN2, BIRC2, IRAK2, HTR2B, HEY1, TARS1, AASDHPPT, SCLY, COL24A1, MFSD1, CST7, EML1, GRK5, GSR, EXOSC6, KCNK3, FMN1, IL11, CYP2D7, OPTC, ZNF383, SLC25A18, ZFR, FOXD4L1, MTHFD2L, PGBD5, DUSP6, NRCAM, VPS54, HIVEP2, L3MBTL3, NRG2, IL7, CCSER1, ATP6V1A, STING1, AHCYL2, MAP2K4, TSGA10, CADPS2, ADAMTS14, ZMAT3, ARHGEF10L, KCNH3, ISG20, GCLM, DDIT4L, CPEB3, EIF5, ZNF30, CLCN7, SKOR1, KCP, DENND11, DNHD1, NIPAL4, ARGLU1, ERICH5, ZNF546, LYSET, TRMT10A, AAK1, RBAK, STAC3, ARRDC2, LYST, SLIT2, ARHGAP12, ZBTB2, KCNJ12
